Gene lists read by software from the paper's tables and supplementary files (Rummagene). Names were converted to human gene symbols, whatever the organism studied; row order is not kept.

Genes (30): GLUL, NOX5, ERO1A, FASLG, PGD, SNCA, VEGFA, DDIT4, TLR3, ALOX15B, TP63, PLIN2, SLC1A5, HMOX1, PROK2, IDH2, LPCAT3, BEX1, PRDX6, HILPDA, SLC2A1, AHCY, ALB, NAMPT, ALOX12, IRGM, SLC7A5, CXCR4, EIF4EBP1, TFRC
Column: fimmu-16-1650375.nxml-Table_1-id

Paper: PMC12875911
